Paper: PMC9192286
Source: Rummagene, which extracts columns of genes from supplementary tables. Genes are given as human symbols even where the study used another organism, and not in the table's order.

Column: ECAM2022-7748787.nxml--Gene
Caption: genes obtained by screening, the core genes were molecularly docked with the components (see **Table 3**)  Docking information of core target molecules, in which the unit of binding energy is kcal mol−1AKT1ESR1MMP9CES1SRCHIF1ACASP3SNCA
Genes (9): CASP3, SRC, ESR1, HIF1A, MMP9, CES1, ABCB1, SNCA, AKT1

Column: ECAM2022-7748787.nxml--Gene_name
Genes (8): MMP9, ESR1, CASP3, AKT1, SRC, CES1, HIF1A, SNCA
